Gene lists read by software from the paper's tables and supplementary files (Rummagene). Names were converted to human gene symbols, whatever the organism studied; row order is not kept.

Genes (5): C2, C3, C4A, C5, C6
Column: 10479_2022_Article_4614.pdf-3-Unnamed_0; 10479_2022_Article_4614.pdf-5-C1; 10479_2022_Article_4614.nxml--Unnamed_0
Caption: matrix (see Table 4) makes constructing matrix T finally possible. Tables 4, 5, and **6**  Matrix \documentclass[12pt]{minimal} \usepackage{amsmath} \usepackage{wasysym} \usepackage{amsfonts} \usepackage{amssymb} \usepackage{amsbsy} \usepackage{mathrsfs} \usepackage{upgreek} \setlength{\oddsidemargin}{-69pt} \begin{document}$$(1-D)^{-1}$$\end{document}(1-D)-1 for clustersC1C2C3C4C5C6

Paper: PMC8960110
